Paper: PMC12820316
Source: Rummagene, which extracts columns of genes from supplementary tables. Genes are given as human symbols even where the study used another organism, and not in the table's order.

Column: 41467_2025_67445_MOESM1_ESM.pdf-3-Unnamed_0; 41467_2025_67445_MOESM13_ESM.xlsx-Supple_Fig_2-Unnamed_1
Genes (6): GABARAP GABARAPL1 GABARAPL2 MAP1LC3A MAP1LC3B MAP1LC3C
